Paper: PMC8130821 (part 3 of 3)
Gene lists read by software from the paper's tables and supplementary files (Rummagene). Names were converted to human gene symbols, whatever the organism studied; row order is not kept.

Column: NIHMS1656683-supplement-2.xlsx-SupTb18-Unnamed_1; nihms-1656683.nxml--Unnamed_1
Caption: results (N=455,258)1 with 376 human brain proteomes profiled from the dorsolateral prefrontal cortex (dPFC; **Supplementary Table 1a**)
Genes (11): ACE, CARHSP1, CTSH, DOC2A, ICA1L, LACTB, PLEKHA1, RTF2, SNX32, STX4, STX6
